Paper: PMC4026588
Gene lists read by software from the paper's tables and supplementary files (Rummagene). Names were converted to human gene symbols, whatever the organism studied; row order is not kept.

Column: 1471-2407-14-335.nxml--Unnamed_0
Caption: HL (cHL) with immunocompetent patients (excluding NLPHL and HIV patients) are summarized in Table **2**  Correlation between IDO expression, cellular infiltration and EBV positivity in HIV negative classical Hodgkin lymphomaIDOP-valueCD163CD68MonocyteCD8CD4FOXP3/CD4Subtype
Genes (5): CD68, CD8A, IDO1, CD163, CD4
